Paper: PMC7299931 (part 1 of 3)
Source: Rummagene, which extracts columns of genes from supplementary tables. Genes are given as human symbols even where the study used another organism, and not in the table's order.

Column: 41467_2020_16682_MOESM6_ESM.xlsx-Supplementary_Data_3-Supplementary_Data_3_Differential_expressed_gens_between_H3-Pons_and_H3-Medulla_identified_by_edgeR
Caption: Supplementary Data 3
Genes (1569): KIF3B, MYCL, CIPC, CCDC150, SUV39H2, PER3, RREB1, CLSTN1, PLEKHB1, PCGF5, SLC7A10, ITPR1, PEX2, APP, CTBS, IL1R1, DNAH17, EFR3A, DNMT3A, C1S, RPAIN, MORC3, NACC2, PREX1, IRAG1, FANCI, NDRG2, DGUOK, RTKN2, CDC14A, FXYD6, CDC6, MGLL, LGI1, FIBCD1, DNAL1, RIMBP2, LDAH, LRRN2, APCDD1, ZNF605, DUSP22, ABLIM3, ACBD4, SPNS3, PRMT2, C7, DLGAP1, CCT3, DIO3, ZNF596, HSPH1, ZNF106, ATOSB, USP47, SLC1A6, PRC1, NFKBID, SKIDA1, SLCO5A1, NMT1, TFE3, ZNF436, MYOM1, ESPL1, CHI3L2, HIPK3, PBK, HEY2, ARFGAP2, DDN, TANK, DYNC2I2, COL11A1, SUCLA2, CD59, RNF128, PIH1D1, KCNIP2, TMEM165, SNN, KCNJ16, CAMSAP3, LDHD, MXRA7, MICALL2, LMNB1, CLDN12, ARHGAP27, THUMPD2, NOP2, NFE2L2, SEMA5B, SCN2B, TNFSF13B, HIVEP2, FAM53A, DBN1, IL16, ABCB1, LPP, RILPL1, EIF4EBP3, CLVS1, CCT7, LGI4, AMFR, CARMIL1, SPATA20, TMEM131L, EFNA3, JADE2, MTFR2, PBXIP1, ACSL5, TRAIP, LRFN4, UNC13D, SORL1, TCEA1, CNIH3, VPS13C, NLRP3, SGO1, SETDB1, KRT5, HLA-DPB1, UBE2M, RBP4, TSTD2, GRAMD1C, PHKA1, PAK3, MOB3C, NEXN, CEP112, UMAD1, ACSBG1, RANBP17, MINDY2, NEIL3, CALHM2, RPL39L, RAB27B, PTPRJ, DEPDC1, WRAP53, MCUR1, ADHFE1, AMACR, SS18, ODC1, AOAH, SEPTIN4, MAD2L1, SPMIP4, CDKN3, MAD2L2, DNAH6, CD99L2, KCNJ5, ACSF2, PARP10, ZNF692, LCN12, GABARAPL2, SFMBT2, PER2, PPP4R4, SH3RF3, PODXL2, ST8SIA2, RHOG, PNMA2, PTPMT1, TLR1, SYNGR1, RNH1, CCNA1, IL6ST, BUB1, NMU, F3, CD83, PSTPIP1, NGEF, ABHD14B, VAV3, CEACAM19, PCCA, KCNQ2, PRCC, CNTROB, RAB37, PLPPR4, ACADSB, PEX16, UBE2C, PSMB10, VAMP7, NFATC2, LSM7, TCEA3, GBP2, FMNL1, ERN1, PAFAH1B3, FKBP8, P3H2, NVL, SLC44A2, PTTG1, BMP1, ELAPOR1, PALLD, ZBTB38, LRP4, DNMBP, HAMP, NCEH1, LPAR6, MCC, RBPMS, FGD4, COL5A3, BCL2L2, PTPN6, OSMR, SIPA1L1, DIRAS2, GAREM1, SMAD3, LSM5, ARL1, DHX58, PTMS, MYH11, ERBB2, DHRS1, CFI, RAB27A, KCNK1, AXL, RNF6, HASPIN, SSPN, TLL1, NKIRAS2, LEPROT, PPM1G, PTPRE, BMAL1, ACVR2A, SESN2, CDC25B, IL17RC, APPL2, SIRPB1, CASKIN2, IL1A, BLMH, LHFPL2, PARP1, CSF3R, MROH1, NCAPD2, NANOS1, FDXR, DCN, RAD51AP1, TBX21, CPAP, SUOX, ATAD3C, SCG2, CDCA3, CRYZL1, CAT, YWHAQ, ITPRIPL2, SRXN1, SLC7A3, GATD3, WNK2, PSMA4, BST1, ZDHHC23, NKAIN1, KIAA0040, SHE, RNF19B, HROB, TTC9, CROCC, DBF4, GHITM, PIM2, CDCA8, LONRF3, CCNG1, ADI1, DGLUCY, PIP5K1B, ATG9B, FBL, PPIH, SGPP1, MT3, ABHD15, ZNF385A, ADAMTS7, NUSAP1, ARSJ, RAB28, SRSF6, SLK, PNPO, PSD4, EPAS1, IDH2, SMAD6, GAS1, PLEKHM1, BUB1B, PLPPR3, ARHGAP28, FAM117B, GPX7, AQP6, HENMT1, C4orf46, TNXB, MAPK3, CARD11, TOLLIP, HK1, IL6R, ACOT11, KLF4, CRYGD, CCNB1IP1, LSR, ZFP3, FGFR1, CHCHD10, MGME1, HJURP, GPT, RBMX, ESRRG, TACC1, PSD2, ZNF211, NFIC, FAM168A, TROAP, ZIK1, PTGS1, F8, CYBB, FREM3, DACT2, HIGD1A, HAP1, RORB, UBE2E3, NARS1, MRO, ERBIN, NSD2, RNF180, MCM10, DGAT2, FSD1, ZWILCH, CKS1B, LRP6, GCLM, ATP6V1H, PEBP1, EGF, NID1, TCF15, VASH2, GBP4, KANK2, TNFRSF10C, P2RY6, FLAD1, GPD1L, NAMPT, CCDC14, GDF15, G6PD, PCK2, TP53INP2, MAGED1, APLNR, MTM1, HLA-DPA1, ZNF337, TET3, NR4A2, TNFAIP2, TMEM176A, OGDHL, USP32, TRIM22, SEC14L6, CEND1, PAMR1, PPP2R3B, HEXIM1, WDR54, GEMIN6, SDSL, SLC22A4, CDC20, NES, ELF1, CEMIP, XAF1, CA3, CCDC9B, S100B, BCL2L13, TEK, RXRG, ZNF726, EDARADD, TESC, SRI, DTYMK, NSUN7, SRPX, SERPINH1, HSF2, HELLS, WSCD2, PNPLA2, CGNL1, OSBP2, ZGRF1, CNTN3, SLC25A28, ITPRID2, FIGNL1, SORBS1, MAGEH1, TSPAN11, MSTN, ARHGAP30, NFATC1, TPP1, ABCG2, GALNT10, PDSS1, C1QL4, FIP1L1, DBX2, LRRK1, TMBIM1, FAIM2, DOCK2, TMT1A, ERFE, PREX2, MPEG1, GIMAP5, CDHR1, TAP1, RBL2, CCDC77, RPS6KA3, EEA1, RANBP3L, STOM, TMEM86A, MKLN1, CBR1, ZFP36, EDA2R, BEST1, ZNF428, RASSF8, RRM2B, SCN7A, NMB, VPS26C, FOXC1, STIM1, PITPNC1, GOLIM4, TGM2, PRX, NUMB, SINHCAF, PDIA2, CPED1, CA11, CLYBL, TIGD1, GPRIN3, DBP, ASPM, MRGPRF, SOCS3, PURA, IGFN1, OSM, HSD17B8, LYPLA2, SLC27A1, GYG1, VIPR2, TTC39A, DRC4, SLC4A4, PTPRB, F5, RABL3, FGFRL1, RPS27L, PPIF, ADM, SKP2, CTXN1, KDM5B, ZNF518B, NLGN2, SLC5A6, PPP2R1A, FAHD2B, CD69, CREB3L4, PODNL1, MFAP2, FSD2, PLS3, ADAM32, FBXO44, PELI1, NUDT1, PYGM, MASTL, TLCD1, SCFD2, MDGA1, CST3, FBXO9, SIRPA, CBX7, AGRN, FBXO46, WASF3, PGCKA1, ARHGAP33, SLC16A10, SPRY4, TRA2A, RTP4, ZNF227, GALNTL6, ISCA2, ITM2B, COQ10A, MED12L, GNPTG, MIMS2, DISP1, ABHD11, OSGIN1, TRIM45, PCSK6, HSPA9, NUDT10, ENPP4, ZNF512, GSAP, DNA2, ZNF285, SLC27A6, LMAN1, CD274, HDGF, GFAP, SPACA6, NCAPG, DSE, SSR3, KLHL2, CKAP2, ALDH2, ZHX3, GADD45B, CYP4F11, MCFD2, ELK3, DRAM1, ABHD8, NUDT3, ISCU, FN3K, SELENOP, CAPN2, COBLL1, TLR7, PRKCA, KDSR, CYP2J2, GABBR1, MAST4, POLD1, FOXO6, SEC14L1, S100A16, NXN, SFXN5, GALNT14, STMN1, CALCOCO2, L3HYPDH, BDKRB2, SPAG5, GLIS1, CENPE, RASL11B, COMMD3, IER3, IKZF1, JPT1, SLC20A2, MATN3, PRAME, KCNA2, MLLT11, RPP25, ADAMTS12, AAAS, NUDT22, AP2S1, STAT6, NFKBIZ, ALDH4A1, TICRR, TRIM28, SAMD4A, SEC11C, HILPDA, HRH1, AIFM3, S100A13, TPD52L1, NDC80, KDM1A, TM2D1, TKT, FEM1C, DPYD, AEN, PCSK2, TNFSF10, PRAM1, EGR2, EIF5, FANCD2, LY6H, PAPPA2, SRD5A3, BICRAL, ALAD, GSDMD, HAUS6, HMGB2, NUP42, ILF2, PLEKHO2, ELMOD1, JPH1, SETD3, MAP3K7CL, FNDC3A, MAN1C1, ZC4H2, FAM107A, CLGN, SCRN2, TDRD7, TP53, ZNF284, TGFA, SLC4A8, SCN1B, ATAT1, NKX6-1, DPP8, TSPYL5, DPM2, NOX4, GGACT, SERPINB9, TMEM176B, BTG2, ALDH1A3, RPRM, PDK2, SLC25A45, RASGRF2, CHTOP, VAT1L, CKS2, DDO, RBM47, C3AR1, KLHL25, COL15A1, ENHO, IRX2, CCDC69, WDCP, CDH1, RAB21, ZNF90, PBLD, LYNX1, PTPN21, CYP2E1, AURKB, GPR183, IDH3A, HMMR, GRHL1, CLIP1, MEGF9, TBC1D10C, LYZ, USP43, MT1E, NKIRAS1, ITPRID1, SSH1, ZNF121, ACSS3, MAFG, SPOCK1, PPP1R14B, TEX2, TRIP13, SPOCD1, APEH, PFKFB3, PHLDA3, ABTB3, CTSF, GALNT15, CCNB2, SDHD, EDN3, NUDT4, ABCD2, HDAC2, ICA1, PLEK, KIF1C, TRHDE, SH3BP4, ZNF133, SAFB, PPM1A, HOPX, APOL1, TANGO2, SKA3, FAM110A, APBB2, GPAM, CC2D1A, MT2A, CEP135, IL21R, SMIM29, DTD1, HLA-C, MYH10, B3GALT6, EFCAB14, ROM1, CMYA5, EPHA5, RAB30, PCNA, FGD1, ZNF579, CHPT1, CUTC, THRB, TLCD4, CSDE1, BLOC1S2, TMEM97, ZNF286A, DPYSL4, HEG1, TMEM106A, MGST1, CDKN1C, ASTN2, CENPM, CDC25C, GEN1, CD44, SLIT3, KIF4A, SDS, PLIN2, ENPP5, PLEKHM2, AARS1, DDX39A, FYCO1, FAM181A, SNRPD2, FLI1, DCBLD1, EGR1, MRNIP, MEX3B, PARP3, NODAL, NEK7, TRIM47, ARSA, RUMY4, LMOD1, PPP1R3C, CYREN, ZNF112, ATG13, TIMM10B, RYR3, MFAP3L, BATF2, LAPTM4B, RACGAP1, CLEC9A, TRIM56, ANKRD27, TFCP2L1, FAM162B, IGFBP2, PTOV1, LNPEP, FAM174A, PLA2G4C, SVIL, TRIM59, IL13RA1, DOCK8, ZIC4, PELI3, ZC3H12A, LAMA1, TMEM80, SEC14L2, MREG, ILKAP, ALDOC, TMEM41B, EPHB1, COQ9, STAT5B, SPART, ST7, B4GALT3, SYT12, EPHB3, HKDC1, RCAN2, DEF8, SLCO2A1, DNAH11, CENPW, MAP2, SHISAL1, MCM6, PAQR8, KCTD7, VASN, PLAAT1, ITGAM, NONO, MRPL49, CBX3, NYNRIN, CENPO, ARHGDIG, GAB2, BIRC5, PLK3, VEGFB, ABLIM1, TTC39B, RNF122, MSRB3, FGF2, FKBP4, LIMK1, PACSIN3, STK38L, IQGAP3, HLA-B, TYMS, GPSM1, PEBP4, SEMA3B, LIMK2, KPNA2, RAB3IP, TAP2, ARHGAP24, IL1B, NUCLEOLIN, VAPB, CFAP68, NPAS1, NR1H3, CREBL2, MND1, ATP1B2, PINK1, SPRYD3, STARD8, GNG7, PPP1R3B, SNTA1, NHLRC1, ACSL6, KIF26A, CRABP1, SLC6A1, BHLHE41, LAMB3, CPXM1, LCORL, ZBTB7A, PYGL, MAP3K5, EIF2B2, SLC75A1, POLD4, UBE2S, SQSTM1, AURKA, ORC6, CRIM1, HMGB3, HLA-DOA, VPS4B, DLC1, EIF2D, KIF21B, CCPG1, PGPEP1, APOL2, SLC22A3, BRINP3, CCT4, HOOK2, CAMK2G, BBOF1, KCNK3, MKRN3, PPP1R1B, CORO1A, NREP, GINS1, TRIM36, RENBP, DYRK1B, SIM2, TMEM35B, DNMT3B, TMEM140, RCAN1, PLOD1, RPL39, ARHGEF19, ZWINT, HIVEP3, ASXL3, CHURC1, ANKRD40, SMPD4, PDE10A, RUNX2, LIN9, WBP2, P2RX6, NAV2, RAD51, KAT2B, CLASRP, CFAP20DC, IRAK2, PAPLN, TMSB15B, GNL1, SNX1, DMRTA1, CDK2, ADGRG6, AMT, IDS, PTCHD4, PIP4P2, CTR9, SLC30A1, PPP1R3D, GOLGA7B, CCL2, VANGL1, PDGFD, CPEB1, PRSS35, FAS, FKBP1A, CYB5R2, WASF1, ITGAX, PCYT1A, USF1, WNT5B, RPS6KA2, FTH1, PTPN11, TRIM71, NPC1, SCLT1, MCM7, BASP1, PCGF3, ANP32A, SLC10A4, HLA-F, KIF11, SLFN5, FOXM1, RIBC2, MET, MAN1A1, RAMP1, KCNK2, GINS2, PDE6B, CBX6, EGR3, STX3, CLCF1, SERPINE1, STK32A, NEIL2, CHFR, LRRC4C, ZFYVE21, OTUD1, DES, PSAP, MARCKSL1, KALRN, DHX34, TK2, SLC9D1, ATP2B1, PTPRN, F2RL2, IGIP, LAIR1, SPN, EGFR, MAPK4, MAPKAPK3, H3-3A, HLA-DRA, ZBTB7B, MRAS, SOX12, MID1IP1, TNFRSF1B, ACOX1, MYCN, KIF20A, CERT1, EPM2A, HCK, ITGA6, CBLB, FMO5, ASGR1, CCDC3, PROM1, ZBTB21, EPHX2, HLF, RASD1, TMEM273, PRUNE2, MYO5B, SBF2, SOD3, LNX1, ZSCAN22, CNIH2, KDM4B, KIF23, TUSC2, CPQ, NFE2L1, HOXD1, SEL1L, TOB1, AHCYL1, CPT1C, NPTX2, ZNF829, MVP, CLEC17A, NTPCR, PRKCH, CYLD, LRP1, GCH1, ZFHX3, TAFA1, ALPK1, CCDC138, DDIT4, CIITA, FAM3C, EPHX1, DCX, USP53, GTSE1, CSRNP3, FGF1, LHPP, INHBA, MACROH2A2, ST3GAL6, DNASE1L1, PLPP3, CPSF3, PSORS1C1, KIF2C, KIF13B, SSR2, SERPINI1, HTRA1, GALNT9, GIMAP8, SHC4, C16orf86, TEF, ASPH, GADD45G, DOCK4, USP4, TGFBR2, RNF141, TMEM160, RAB33A, GRAMD1B, PDE4B, PJA2, PIPOX, KIAA0513, TPCN1, AMIGO2, SFT2D3, NIFK, MAPK1IP1L, PADI2, E2F2, FAM219A, KCNJ10, S100A8, RGS12, SYTL4, DIO2, MXD4, KCNB2, PLK4, VANGL2, FIRRM, ZNFX1, SYPL1, MAFF, ARHGEF26, H2AX, OSR1, GORASP1, NOP58, TACC3, GRIN2A, SPRED1, TRAPPC3, ANXA11, ILF3, ANKH, ZNF491, NR3C2, OLFM2, OAF, TMEM98, ST6GAL2, SIK1, KLF2, SLC7A11, DNAJC21, PLK1, SWAP70, ENC1, FKBP7, ITGAV, ST3GAL4, MEF2A, ALDH3B1, GSN, ZCCHC24, ALK, CLK2, TIA1, RNF213, GBP5, ERMAP, PTPRS, HNRNPD, SLC1A2, LTK, NSMF, HGFAC, USP12, B4GALNT1, NCALD, ZNF300, LTBR, PCLAF, CTNNB1, KTN1, GRIA1, GPC2, ITFG2, DENND2A, HLA-DMB, STN1, DTNA, BZW2, RASA3, ZNF385D, ALDH6A1, IRS2, STUM, LMTK3, RNF2, SLC17A9, CDKN1A, SLC9A7, TCTA, CDS1, HMX1, TRAK2, SPATA13, SOX11, TENT4A, MYB, SLC25A18, RCBTB1, BAALC, JUNB, VEPH1, NWD1, AGFG2, BCL7B, TCF7L1, PHF1, CLU, EXO1, CRMP1, CCNB1, BTN3A2, RPS6KA4, INSYN2B, GIMAP7, ITPA, MMD2, AZGP1, SEPTIN8, DCAKD, GPRC5B, SHANK2, WARS1, PLXNB2, ATP6V1G2, SYNJ2BP, PSMG3, BEND4, TMSB15A, SLC2A12, MAP4, BCAN, SEMA3G, SHH, CAMKV, ILRUN, FHAD1, GLUL, TRIM41, GNG4, PALS1, SPRY2, TIPE3, CHIC2, KNSTRN, TEX264, WNT6, PIK3CD, KIAA1671, MADD, PTPRC, CCNE1, TACR1, CENPH, PRICKLE2, ETV1, CLXN, NFAT5, MSI2, LMO2, NPW, GREB1L, COQ10B, GLRA3, MEGF6, ELOVL7, BBS2, APOBEC3C, CPEB4, GRM5, MTHFD2L, HLA-E, CSF2RB, SCIN, MAGED4, DBNDD1, HAGH, MTSS2, C3, NCKIPSD, WDR33, NRCAM, TBL1X, DNAJA4, TOP2A, SLC4A10, ALOX5, H2AZ1, HEPH, PRKCB, ALDH1L1, PDGFRA, SELL, HSPA6, NIBAN1, DOCK5, NR1D2, TMT1B, KBTBD4, GNPTAB, CGRRF1, ZBTB42, MBOAT2, CCNI2, ZNF497, RPL36, C3orf18, PRDM8, CHRNA5, TRPM3, LTBP1, IGSF9, SNRPE, TIAM1, MAOA, GPR153, SYK, B3GALT4, ZMAT3, UBE2T, TMOD1, TINAGL1, DUSP3, YBX1, LGR6, GOT1, AMOTL2, CPEB3, ADORA1, DSN1, HDAC11, TOR1AIP1, SYT1, KMT5C, PGM2L1, GLT1D1, MAN2B2, PIK3C2A, TLN1, FXYD3, CHDH, CYP27C1, FICD, DYNC1LI2, DKK3, PRRX2, ARHGAP20, AKR1C3, DAB2, NASP, ITGA10, MEIS3, NR1D1, GIMAP6, CDCA7, IL10RA, LURAP1, STAT3, CENPA, DUSP6, NUF2, CRACR2B, PHLPP1, IRGQ, APOL6, IFI35, DHX57, AHCYL2, STC2, C1QTNF1, ENDOD1, SPARCL1, GADD45A, PPARA, ZNF695, PIMREG, MEX3A, LIG1, TMEM50B, SNORC, LPCAT2, ART3, TOX2, SLITRK6, CDC25A, ADAMTSL1, PABPC4L, PLXNA2, GSTA4, RTKN, FOS, FAXDC2, POLE, ANAPC16, CDK1, SIPA1, RTN4R, HOMER2, SIRT2, PDLIM1, AKTIP, GBP1, SEMA6D, AVPI1, HTRA3, ECRG4, CYBRD1, PIF1, SAMD11, FMN2, VWA5A, ZNF804A, NCAPH, CLEC7A, MGP, DUSP4, PRSS23, DUOX1, TSPAN18, NR4A1, TAPBPL, WDFY4, C10orf90, INPP5J, ANKRD13B, IRF1, NIBAN2, CALB1, MSH6, GPR37L1, PRKAR1A, HGF, IRX1, SOX4, CENPV, ANXA7, NQO1, SLC25A30, SERPINA3, ITPK1, EBP, OIP5, IER2, EEPD1, C5AR1, MDM4, NT5DC2, PCDH9, MAT2B, ABRACL, SNX24, CSRP1, MAGED4B, ATP2C2, LIN28B, CEP55, IQCK, BLVRB, RMI2, CYSTM1, ADA2, SAE1, PTPRO, DAZAP2, FCRLA, PIEZO2, KCNA1, GPR132, PTPRCAP, SFPQ, BCAR3, WDR7, TXNRD1, CBX2, CENPU, SASH1, SERPINE2, AQP5, DYNC1I1, LRP10, ACOX2, SPC25, APOL3, ZNF530, TTK, HNRNPAB, CHTF18, C5orf34, TNFSF13, BCL11B, TUBA4A, CAMK2D

Column: 41467_2020_16682_MOESM6_ESM.xlsx-Supplementary_Data_3-Unnamed_1
Caption: Supplementary Data 3
Genes (1588): RBM47, HGF, TMBIM1, RCBTB1, GBP2, PCSK6, GPT, SASH1, ZNF337, CLCF1, PLK3, MT-CO1, ACOX2, PTCHD4, CLU, HIVEP3, TMEM106A, LAPTM4B, ZNF300, ZDHHC23, TMEM165, MYOM1, NUDT1, KIAA1671, GPX7, ZNF692, HSD17B8, TRAK2, NIBAN2, OSGIN1, SEC11C, CDKN1C, SAE1, ACSF2, TLCD4, DYNC1LI2, PELI3, SLC4A4, SELL, ALPK1, CENPU, ALK, SLC7A10, SSR2, TIAM1, PLAAT1, PTGS1, B3GALT6, MORC3, CRABP1, IDH3A, COBLL1, PPIH, HEPH, ZNF285, HLF, SLC20A2, TOLLIP, DRC4, ZNF112, NFAT5, NCEH1, MPEG1, DAB2, PAPPA2, C1QL4, RCAN1, AMACR, ZNF605, FNDC3A, CRACR2B, APEH, MEX3B, ADAMTSL1, C3, CDCA3, PPP1R14B, ZIK1, APOL1, GGACT, PROM1, RPRM, GPRC5B, NUDT22, PARP3, MYO5B, KCNQ2, PGPEP1, ATP6V1H, NEIL3, CD274, STC2, GALNT9, MT-CYB, PLEKHB1, ITPR1, EDA2R, C5orf34, CDC25A, C10orf90, CLSTN1, CALHM2, STMN1, NR4A1, MT-ND1, HAP1, GPR132, JPT1, SEMA6D, PLPPR3, ABHD11, SDHD, LYZ, SYT12, GEN1, RPS6KA3, CNIH3, HRH1, CEP55, ESPL1, MVP, ETV1, ZFYVE21, TLL1, CAMK2G, SLCO2A1, PLPP3, HAGH, CPT1C, ASPM, CROCC, MAN1C1, LDHD, UBE2C, HTRA1, ZNF211, HMX1, ABCG2, CTR9, AXL, HDGF, CDC6, CYP4F11, ZBTB7A, CBX3, PTOV1, MT-ATP8, TRIM71, C16orf86, PRX, FLI1, RAB37, COQ9, MSI2, ZBTB21, ZNF695, PTPRS, HOXD1, AOAH, SPRY4, TGM2, HLA-DPA1, PRSS35, PRAM1, SLC10A4, STN1, PCGF3, KTN1, SLC22A4, ARHGAP30, ADA2, TMEM140, AURKA, KIF2C, ERMAP, USF1, RANBP17, HELLS, NR1H3, DES, WASF1, APP, MTFR2, KIF3B, IRAK2, SERPINA3, IFI35, SLC25A30, GLIS1, IDH2, MTSS2, SLIT3, SERPINE2, GIMAP7, HILPDA, EIF5, CYP2J2, LTBR, COQ10A, INHBA, ZNF90, GINS2, AQP5, IL10RA, SUV39H2, NDRG2, FIP1L1, SNRPD2, EEPD1, SETDB1, ESRRG, MT3, MT-ND4, APOL3, HNRNPD, CTXN1, SYNJ2BP, NEK7, HENMT1, CLEC17A, DLGAP1, DNMBP, CHDH, TMEM98, HMGB2, CDH1, ARL1, TYMS, HEY2, LURAP1, NBPF9, FGFR1, PRRX2, ANXA11, SSR3, ABCD2, VAMP7, PALLD, TLN1, STOM, TK2, AP2S1, TEX2, CAT, SYNGR1, SHC4, CCNG1, MAN2B2, HSF2, PLEKHM2, ECRG4, ABHD8, TBX21, NUCLEOLIN, ZFP3, ORC6, BCL2L2, NQO1, SCN2B, AGRN, LNPEP, MRAS, GATD3, TMEM97, PSMA4, OSMR, TFCP2L1, MAN1A1, PSD4, NDC80, ZBTB38, LIN9, WDR33, KCNJ5, TRHDE, KCNK2, PPP1R3D, CTSF, HOMER2, DISP1, ITGAM, BTG2, EIF4EBP3, PPARA, CPAP, RRM2B, USP4, KCNK3, CA11, PNMA2, CD99L2, MTM1, MKLN1, VEGFB, CDC14A, UNC13D, CCDC69, LRFN4, DOCK5, SLFN5, ALAD, WNT5B, TRIP13, ABHD14B, DCN, IGSF9, FCRLA, APOL2, PPIF, YWHAQ, ENC1, NT5DC2, LYNX1, GNPTAB, TEF, CBX7, DNAJA4, SAMD4A, DHX58, PRSS23, TRIM28, TM2D1, MT-ND5, FAM110A, RAB27B, GABRQ, PDLIM1, TGFBR2, CCDC150, PFKFB3, ELMOD1, RAB27A, CBR1, SETD3, PDGFD, ART3, ZNF491, DPP8, OSR1, PIP5K1B, CENPA, DNAH6, CDC25B, PRKCH, SEC14L2, BDKRB2, PAPLN, VPS26C, LTK, SPRY2, FMNL1, PAFAH1B3, ZNF596, ITPRIPL2, CAMKV, CPEB4, CBX2, CPXM1, UBE2M, DYNC2I2, SAFB, PCCA, GDF15, GIMAP8, ERBB2, CPSF3, PLK1, RPAIN, SLC5A6, XAF1, BLMH, SCG2, ARHGAP20, PNPLA2, CBX6, GSAP, MGP, ILRUN, RANBP3L, ICA1, CIPC, DDX39A, TNFSF13, GRIA1, SERPINE1, ITGA6, BLVRB, LTBP1, NSUN7, RBPMS, SSH1, SPRYD3, KCTD7, RNF213, MCC, CDK2, IRAG1, LMTK3, CYBRD1, SLC6A1, H2AZ1, PLEK, RNF122, MT-ATP6, TAPBPL, NFKBIZ, HSPA9, DBN1, SIRPA, PHLPP1, TMEM50B, AQP6, SOX4, LMOD1, PADI2, AGFG2, SEMA3B, CAMSAP3, ITM2B, LIG1, COL11A1, GPC2, FAM107A, CAPN2, KMT5C, SESN2, HDAC11, NAV2, GBP4, MAGED4B, GPR153, NREP, WDR54, CBLB, MEX3A, CD59, CALCOCO2, MAFF, BCL11B, NEXN, CD44, SEL1L, MEF2A, OAF, CCPG1, SELENOP, ST7, SNN, DPYSL4, MRPL49, GCH1, FIGNL1, PIH1D1, COQ10B, CD69, AKR1C3, FAHD2B, CCNI2, GHITM, FOXO6, RIBC2, SRXN1, COL15A1, FREM3, TSPAN18, ACVR2A, C1QTNF1, DNAL1, CLEC7A, TAP2, MET, DBP, ITGAX, IRX2, PLS3, SPAG5, HSPH1, ATAT1, NFIC, HK1, ERN1, RAMP1, RIMBP2, NMU, PSAP, WDFY4, NFATC2, RGS12, LCN12, DRAM1, EFR3A, ZFHX3, CHTOP, ILF3, AMT, LPAR6, FBL, NKIRAS1, NPTX2, GNG7, MTHFD2L, WSCD2, DUOX1, TMEM41B, FTH1, KIF13B, ADAMTS7, HLA-DMB, SEC14L1, ALDH2, SAMD11, TMEM176A, TMEM131L, PGM2L1, FXYD6, SPC25, NKAIN1, KIF26A, TNFSF10, IRGQ, ZNF530, IL6ST, BST1, ACOX1, PTPN6, IRF1, AAAS, SLC4A8, CHI3L2, ARHGAP33, PHKA1, KRT5, PTPMT1, CLEC9A, ZNF121, IER3, BMP1, BUB1, MND1, HOOK2, NR1D1, LHPP, H3-3A, HLA-DOA, TCF15, RUNX2, RTKN, STARD8, ABRACL, VASH2, PDK2, RBP4, PREX2, LAMB3, LHFPL2, DEPDC1, ALDOC, WASF3, SPATA13, KCNJ16, P3H2, RTKN2, ANKH, PRMT2, ISCU, ZFP36, SIRPB1, NOP58, DBX2, SOD3, TSPYL5, CCNB2, SHH, PEX16, EDARADD, TMSB15A, NGEF, RHOG, ENPP4, HOPX, TMEM273, PCDH9, SH3RF3, SKP2, PLXNA2, DNASE1L1, MAT2B, TIGD1, EIF2B2, NKX6-1, WNK2, PDE10A, LRP6, TSTD2, ASTN2, DYNC1I1, SUCLA2, SFMBT2, PPM1G, KCNJ10, PIK3C2A, CHURC1, SIK1, IL21R, SLC25A18, CLGN, PPP2R3B, RTN4R, F2RL2, CARMIL1, DNAH11, TCEA1, CCNB1IP1, ASPH, PCGF5, SPACA6, ELAPOR1, AEN, MAP3K7CL, IRX1, GRM5, FGF1, NIBAN1, AVPI1, ISCA2, HAMP, ROM1, KDSR, CCNA1, MAD2L1, FAM117B, PDIA2, DKK3, OTUD1, EPHA5, LNX1, TOP2A, TROAP, PTPRO, TLCD1, ZNF385D, STAT5B, PDSS1, NUDT10, CASKIN2, GREB1L, FAS, MYB, GADD45G, MT-ND4L, SERPINB9, GRIN2A, TNXB, F5, TRAIP, C3AR1, DNMT3B, DHRS1, TDRD7, DCAKD, TMEM86A, BASP1, CPEB1, GINS1, BATF2, LRP1, PER2, TCF7L1, DEF8, HDAC2, NOP2, KCNIP2, ZIC4, FAM53A, MICALL2, ERFE, CSF2RB, HASPIN, COL5A3, WRAP53, ASXL3, PBLD, ADGRG6, IER2, PNPO, LAMA1, AARS1, CRIM1, LYPLA2, PCYT1A, JADE2, TUBA4A, CFI, DTYMK, TXNRD1, FDXR, FGD1, ADHFE1, PITPNC1, CLDN12, L3HYPDH, RTP4, CC2D1A, NODAL, CFAP68, TTK, ABLIM3, C7, RNF141, TTC9, SVIL, CSRP1, DOCK4, ITFG2, GABBR1, RASL11B, MAD2L2, CEP135, ACBD4, MYCL, ILF2, UBE2T, DNA2, LRRN2, ARHGAP11B, PTTG1, LGI4, WBP2, CYREN, SEC14L6, AMOTL2, RASSF8, PEBP1, CLIP1, RACGAP1, HLA-B, MACROH2A2, AIFM3, ALDH1L1, ITPRID2, ALDH3B1, TNFAIP2, PSORS1C1, DCBLD1, SOX11, IL1R1, VANGL1, TANGO2, PODNL1, NHLRC1, HSPA6, IGIP, ANKRD27, IL13RA1, RYR3, NFE2L2, ZNF579, ARSA, VEPH1, BCAR3, CLK2, TIA1, TRIM56, PTPN21, PTPRJ, CENPE, KIAA0040, BCAN, NOX4, C3orf18, MXRA7, ADAM32, FOS, SSPN, VWA5A, GCLM, FBXO46, SYK, CDC20, ITPRID1, FIRRM, LY6H, EGF, RAD51AP1, ADM, CHTF18, PAMR1, C5AR1, ILKAP, STAT3, CEMIP, NCAPG, DACT2, ZNF804A, NVL, NAMPT, ENDOD1, ABTB3, PPP1R1B, PRAME, GFAP, HKDC1, FKBP1A, RAB33A, ATG13, FYCO1, YBX1, HAUS6, VPS4B, ITGA10, NONO, ZNF428, LRP4, TSPAN11, FANCI, APPL2, GABARAPL2, IL1A, DHX34, H2AX, WARS1, INSYN2B, GOLGA7B, SMAD6, SORL1, HLA-DRA, VAV3, MCUR1, GSTA4, DSN1, SBF2, EXO1, TPD52L1, DLC1, SFXN5, SDS, CCDC138, PRDM8, SLC9D1, ALDH4A1, EPAS1, MBOAT2, HJURP, TMSB15B, CRYZL1, DOCK8, CDCA8, MMD2, PRKAR1A, MLLT11, C1S, LPCAT2, LSR, MOB3C, SS18, TMEM35B, TIMM10B, CCDC9B, LAIR1, SNORC, RNH1, SCLT1, IQGAP3, GNL1, SOX12, MYH10, SLC16A10, RASSF5, FOXC1, TEK, HLA-DPB1, GNPTG, SIRT2, FMO5, EGR1, HLA-F, ITPK1, LRP10, USP32, LMO2, IL16, GSDMD, CDK1, GAS1, OGDHL, TANK, CENPH, PRICKLE2, GNG4, SPMIP4, IGFBP2, MYCN, CLASRP, KLF4, EDN3, ABCB1, SNX1, DSE, NMB, CPQ, MXD4, DUSP22, RPL39, RPS27L, SYTL4, CD83, SHANK2, GYG1, USP12, PLEKHO2, RENBP, PPP4R4, SEMA5B, NCALD, ARFGAP2, GAREM1, IDS, CNTN3, GIMAP5, NES, STK38L, SKIDA1, CCL4, GOLIM4, PYGM, EGR3, KIF11, TOX2, NYNRIN, TRIM45, TP53INP2, ARSJ, PYGL, KIF4A, FHAD1, CGNL1, PAK3, KCNA2, PIP4P2, ZC4H2, PSMB10, ELOVL7, KNSTRN, STAT6, TMOD1, CDC25C, ARHGAP27, MGST1, CARD11, GALNTL6, RNF19B, TP53, TBL1X, GORASP1, CUTC, SLC7A3, MEIS3, SOCS3, ARHGEF19, KDM5B, PELI1, MRO, CTNNB1, PCK2, MGME1, KANK2, LCORL, FANCD2, KIF23, RASA3, FKBP7, VANGL2, MEGF9, CPED1, NRCAM, RMI2, KDM1A, PDE4B, F8, BTN3A2, MAGED4, MAFG, TAFA1, IQCK, ST6GAL2, DNAJC21, LDAH, NASP, MT2A, EIF2D, PTPRC, FAM3C, VAT1L, EEA1, MAPKAPK3, ANKRD13B, GBP1, ANAPC16, IGFN1, RASGRF2, RNF6, MSRB3, SHISAL1, S100A8, RILPL1, APLNR, VIPR2, GALNT15, SLC27A1, FAM181A, BHLHE41, NUP42, ZNF227, ZNF670, PLOD1, GSN, LSM5, CHFR, SLITRK6, BCL2L13, SH3BP4, HIGD1A, PEX2, ZWILCH, TLR7, GTSE1, SPART, ADAMTS12, SPN, TACR1, KIF20A, PRUNE2, PSMG3, ZNF133, NSMF, ZNF284, APBB2, MED12L, SLC75A1, OLFM2, CORO1A, NCAPD2, ST3GAL6, CHRNA5, MAGED1, SMIM29, CNIH2, PABPC4L, ZNF106, ATP2C2, RAB28, FSD1, PIM2, CCL3L1, TMEM160, FBXO9, CDKN3, ZHX3, GPR37L1, NR4A2, HEXIM1, DIO3, PURA, PLEKHM1, MT-ND6, CKS1B, PHF1, TNFSF13B, KBTBD4, TICRR, DGLUCY, DNMT3A, CERT1, PINK1, PIF1, SORBS1, NCAPH, HMMR, BCL7B, NXN, PIPOX, F3, TNFRSF1B, SNRPE, RAD51, MT1E, RPS6KA2, PJA2, RNF2, PDE6B, MAGEH1, ZMAT3, MAP2, OSM, TENT4A, SLC25A45, ELK3, AKTIP, MADD, MFAP2, TLR1, MAST4, RREB1, CREB3L4, G6PD, NCKIPSD, RPL39L, CTBS, EFNA3, BEND4, AHCYL1, TCTA, FGF2, HIPK3, GADD45A, ACSL5, ASGR1, PLIN2, CHIC2, CKAP2, SYPL1, NR3C2, PTPRB, PSTPIP1, RORB, PCNA, DYRK1B, STX3, GRAMD1C, FBXO44, PPP2R1A, CCT3, SLC2A12, SLC1A2, AMIGO2, LONRF3, IL17RC, PGCKA1, EPHB1, DENND2A, POLD1, SMPD4, ZNF497, LIMK2, TIPE3, E2F2, TGFA, GPRIN3, ZNF726, CCL2, FICD, SPOCD1, STUM, SLC22A3, USP53, LGI1, DDIT4, THRB, KIF21B, ZWINT, KCNB2, FAXDC2, ATAD3C, MKRN3, HNRNPAB, ARHGAP24, SDSL, CLYBL, PRKCB, ACSL6, CST3, CENPW, EPM2A, RNF128, CRMP1, FOXM1, PCLAF, MSTN, CCNB1, NLRP3, NANOS1, NACC2, MCFD2, S100A13, P2RY6, RPL36, NPAS1, ATOSB, KPNA2, SLC4A10, HMGB3, CDKN1A, CYSTM1, HTRA3, CA3, FKBP8, MREG, MDGA1, PIMREG, GIMAP6, SNTA1, ADI1, GALNT10, BRINP3, FAM162B, AMFR, TUSC2, SGO1, BEST1, TBC1D10C, MID1IP1, ELF1, PTMS, CYBB, JUNB, SLCO5A1, MYH11, SPARCL1, FMN2, GPAM, PCGF2, ZCCHC24, NUDT4, MFAP3L, ZNF829, MCM7, NFE2L1, PIK3CD, GEMIN6, IL6R, PHLDA3, KIF1C, CDS1, SPRED1, PAQR8, CFAP20DC, PSD2, TPP1, TRA2A, MINDY2, APOBEC3C, LSM7, SOD2, RAB21, SRSF6, PRKCA, PCSK2, NMT1, TRIM41, ANP32A, UBE2S, RBL2, KAT2B, NR1D2, TNFRSF10C, CCNE1, CHCHD10, CIITA, HIVEP2, DOCK2, NPW, PPP1R3B, KCNK1, PACSIN3, TRPM3, GPSM1, SFPQ, CEACAM19, STK32A, OSBP2, SYT1, NPC1, PTPRCAP, TINAGL1, MEGF6, SLC1A6, PTPRN, PALS1, MDM4, BZW2, DTD1, GLUL, KALRN, EPHX1, TMT1B, CAMK2D, RNF180, SLC7A11, PARP1, OIP5, ST8SIA2, RPS6KA4, DUSP3, LIMK1, GRAMD1B, WDR7, LMNB1, DUSP6, ATP6V1G2, HEG1, SCN1B, MAP3K5, DHX57, PPP1R3C, MCM6, NUDT3, DDN, MAPK1IP1L, LPP, NFKBID, GALNT14, RBMX, KLHL2, S100B, CKS2, TRIM22, THUMPD2, NUMB, B4GALT3, GOT1, ZNF518B, SPOCK1, SCIN, DAZAP2, GRHL1, SIM2, PEBP4, KDM4B, DUSP4, RXRG, PTPRE, PER3, SRD5A3, ATP2B1, NUF2, DPM2, FLAD1, TEX264, SFT2D3, ZGRF1, ZNF512, MARCKSL1, NKIRAS2, BBS2, SPNS3, PBK, BBOF1, WDCP, CREBL2, ANXA7, EGR2, SLC25A28, ZBTB42, DNAH17, CENPM, PDGFRA, APOL6, EPHX2, ADORA1, NID1, NTPCR, LRRK1, MAPK4, MATN3, SIPA1L1, ANKRD40, TESC, DTNA, IL1B, CLXN, ST3GAL4, KLF2, SLC17A9, SGPP1, USP47, SLK, TCEA3, PODXL2, GADD45B, SINHCAF, P2RX6, SUOX, PIEZO2, RABL3, CPEB3, MRGPRF, ABLIM1, DPYD, SCRN2, SHE, ENHO, SERPINH1, TAP1, ALDH1A3, VAPB, ATG9B, TMT1A, TFE3, SCFD2, POLD4, GLT1D1, NARS1, COMMD3, FAM219A, SRI, NWD1, JPH1, SEMA3G, RPP25, ITPA, CYP2E1, LIN28B, NEIL2, TRIM59, SNX24, BUB1B, TMEM176B, TACC3, VPS13C, MASTL, IKZF1, EBP, CENPO, EPHB3, CCT4, ACSBG1, TRIM47, MGLL, MROH1, NFATC1, NUSAP1, BAALC, SLC30A1, USP43, CCL3, LRRC4C, STIM1, CSRNP3, RCAN2, PLPPR4, PBXIP1, NLGN2, BIRC5, FSD2, ACADSB, EGFR, ZNF385A, PARP10, GBP5, ALDH6A1, CEND1, CCDC3, B3GALT4, ENPP5, SCN7A, CYB5R2, ABHD15, MT-CO3, CSDE1, CRYGD, PLXNB2, RASD1, GAB2, CEP112, KLHL25, CGRRF1, TRIM36, SIPA1, ACSS3, FXYD3, FGFRL1, PLA2G4C, TOB1, DDO, NIFK, DBNDD1, HLA-C, CDHR1, CCDC77, SLC44A2, DIO2, PPM1A, FAM168A, MAPK3, CMYA5, DGAT2, DBF4, PRCC, ARHGAP28, LEPROT, LGR6, KCNA1, GLRA3, UBE2E3, PRC1, ERBIN, SERPINI1, RAB3IP, GPD1L, ZNF436, WNT6, MT-CO2, CYLD, IRS2, ACOT11, PTPN11, ZSCAN22, FAIM2, HCK, CNTROB, CCDC14, DMRTA1, AHCYL2, PREX1, ATP1B2, EFCAB14, HROB, TPCN1, MIMS2, KIAA0513, FN3K, ARHGDIG, FEM1C, DGUOK, TKT, ARHGEF26, RAB30, SWAP70, CHPT1, TMEM80, CCT7, SPATA20, SLC27A6, MRNIP, TRAPPC3, FAM174A, CSF3R, B4GALNT1, MAP4, BMAL1, SKA3, CYP27C1, ALOX5, CDCA7, MAOA, GPR183, TOR1AIP1, LMAN1, RUMY4, AURKB, CLVS1, UMAD1, NSD2, TET3, AZGP1, CALB1, SQSTM1, DIRAS2, VASN, BLOC1S2, TTC39A, SRPX, POLE, HGFAC, TACC1, SMAD3, ZBTB7B, PLK4, ZNFX1, APCDD1, FGD4, DCX, HLA-E, C4orf46, CENPV, ITGAV, FKBP4, ZNF286A, ODC1, ZC3H12A, TTC39B, MSH6, S100A16, SLC9A7, MCM10, FIBCD1, BICRAL, INPP5J

Column: 41467_2020_16682_MOESM11_ESM.xlsx-Supplementary_Data_8-Unnamed_1
Caption: Supplementary Data 8
Genes (6): PDGFRA, SCFD2, LNX1, CHIC2, GSX2, FIP1L1

Column: 41467_2020_16682_MOESM11_ESM.xlsx-Supplementary_Data_8-Unnamed_2; 41467_2020_16682_MOESM11_ESM.xlsx-Supplementary_Data_8-Unnamed_25
Caption: Supplementary Data 8
Genes (23): DEFB104B, SPAG11A, FAM90A19, DEFB103B, DEFB105B, DEFB106B, FAM90A10, DEFB107B, FAM90A14, DEFB106A, DEFB103A, DEFB105A, FAM90A18, DEFB107A, SPAG11B, ZNF705G, DEFB4A, DEFB109B, FAM90A9, DEFB4B, FAM90A7, FAM90A8, DEFB104A
